Paper: PMC9313491 (part 1 of 2)
Gene lists read by software from the paper's tables and supplementary files (Rummagene). Names were converted to human gene symbols, whatever the organism studied; row order is not kept.

Column: ADVS-9-2201436.nxml--GSC_receptor_DE_in_triculture
Caption: in triculture GB3‐RFP cells relative to monoculture (log2(fold‐change) ≥ 0.3; FDR ≤ 0.05) with **1**  Putative ligand–receptor pairsPDGFRALGR6FPR1FGFR4LPR8F3KDRNOTCH3PLXNA2CELSR1IL6RVIPR1SCARB1LDLRITGA3
Genes (14): NOTCH3, PLXNA2, FGFR4, SCARB1, IL6R, ITGA3, F3, VIPR1, CELSR1, FPR1, LDLR, PDGFRA, LGR6, KDR

Column: ADVS-9-2201436-s002.xlsx-Monoculture-Supplemental_Table_3_Mono-culture_cell_type_specific_marker_genes
Caption: for astrocytes,[ 53 ] and CDKN2A for GSCs (GB3‐RFP)[ 54 ] (Figure 4b–d; Table **S3**)  Supporting Table 2  Click here for additional data file
Genes (91): MAP2, SOX11, MEIS3, ID4, SNTG1, SLC1A3, ABAT, DYNLRB1, JAM2, IGFBP2, KMT2E, FABP7, SESN3, BCAN, GPM6B, DCX, ITGB8, HES6, NCAM1, FGFBP3, KLHDC8A, CDK6, PTPRZ1, FXYD6, QKI, TAX1BP1, FEZ1, TTYH1, SYT11, KIF1B, H3-3A, CCND2, TMEM106B, PCDH17, LMO4, FAM181B, MEST, ETV1, CKB, RUFY3, BCHE, COL9A3, PTN, METRN, TOX3, TUBB2B, ZKSCAN1, SSBP2, PCDH9, MARCKSL1, SOX2, PEG10, SOX9, PEG3, S100B, SARAF, TRIM24, ENHO, POU3F2, NOVA1, PCSK1N, ZNF428, STMN3, LSAMP, POU3F3, KIF1A, FZD3, SV2A, DDR1, MAGEF1, SEC11C, SCRG1, KIF21A, SEPTIN7, CNIH2, CRMP1, PBX1, ELAVL3, RND2, CXXC5, MAP1A, CADM4, CAMK2N1, NGRN, ATP6V0E2, GTF2I, BMP7, MSI2, GPM6A, GAP43, COXFA4

Column: ADVS-9-2201436-s002.xlsx-Monoculture-Unnamed_4
Caption: for astrocytes,[ 53 ] and CDKN2A for GSCs (GB3‐RFP)[ 54 ] (Figure 4b–d; Table **S3**)  Supporting Table 2  Click here for additional data file
Genes (98): TOX2, PFDN4, STK4, RNF114, SLC16A3, ASPH, CD44, ADORA2B, MRGBP, GYPC, RPL30, WDR54, CPVL, G0S2, RPN2, IL11, CTSA, DDX3Y, PSME2, PMEPA1, SFRP1, MRPS2, F2RL1, CD40, BCAS4, RAB5IF, TNIP1, SERINC3, IER3, FOXD1, IL1B, DCBLD2, TIMP1, CYBA, CDCP1, DDX27, LDHA, COL6A1, TNNT1, EIF6, RPL8, PKM, MSX1, ALOX5AP, STAU1, SNRPB, ICAM1, RNASEH2C, TNFRSF11B, DPM1, TGFBI, SYS1, CEBPB, DSP, CSF3, TFAP2C, COL7A1, ITM2C, GABRA2, AKR1B1, RPL7A, TECR, YWHAB, PHLDA2, GFPT2, RPS4Y1, MRPS24, WNT5A, ISG20, SLC25A37, SPCS2, CDKN2A, CREB3L1, SDC4, UBE2V1, TBX3, SURF1, CSE1L, TPBG, CXCL8, OSER1, PIGT, SLCO4A1, TMEM14C, COL6A2, ATP2B1, YAP1, TOP1, SERPINE2, RPS16, TP53RK, TMEM158, TPI1, STC1, LGALS3BP, POU2F2, LAMB3, DNTTIP1

Column: ADVS-9-2201436-s002.xlsx-Monoculture-Unnamed_8
Caption: for astrocytes,[ 53 ] and CDKN2A for GSCs (GB3‐RFP)[ 54 ] (Figure 4b–d; Table **S3**)  Supporting Table 2  Click here for additional data file
Genes (96): CAVIN2, MYH9, STAB1, TPM4, MYL12B, ANXA2, MYL6, ADAM15, ACVRL1, HYAL2, MMRN2, MMP2, ECSCR, S100A16, FAM43A, TSPO, ROBO4, ARHGDIB, ENG, DAB2, GIMAP4, MFNG, PARVB, CAVIN1, CLEC14A, SPOCK1, CAV1, TINAGL1, ADGRL4, DIPK1B, TGFBR2, CAVIN3, PROCR, BMX, BMP6, MCAM, HSPB1, CD59, BCAT1, ERG, CDC42, HHIP, SRGN, ICAM2, IFITM2, ESAM, TXNDC5, ACTG1, SH3BGRL3, MYOF, LGALS1, MGST1, RNASE1, MYL12A, ITGA5, FSTL1, RBM3, RPS8, SERPINE1, CDH5, PRXL2A, SRPX2, DUSP23, EGFL7, RGS5, MSN, THBS1, HSPG2, TIE1, TMSB10, TM4SF1, CRIM1, CD93, CTSC, ANPEP, NR2F2, FLNB, GALNT1, RPL10, EDN1, EFEMP1, ECE1, IFI16, PDLIM5, FBLIM1, CCN2, PHACTR2, BACE2, LAMA4, PECAM1, ARHGAP29, SNCA, RASIP1, MMRN1, LYL1, PALMD

Column: ADVS-9-2201436-s002.xlsx-Triculture-Supplemental_Table_3_Tri-culture_cell_type_specific_marker_genes
Caption: for astrocytes,[ 53 ] and CDKN2A for GSCs (GB3‐RFP)[ 54 ] (Figure 4b–d; Table **S3**)  Supporting Table 2  Click here for additional data file
Genes (93): BCHE, CHLSN, SCRG1, CELF2, TTYH1, MEST, MAP2, POLR2J, FZD3, SMARCD3, PTN, DDR1, PEG10, TCEA2, ABAT, ATP6V0E2, PCDH9, BMP7, ETV1, SOX9, GAP43, ATP1B2, ENHO, ITGB8, CRMP1, SNTG1, PFN2, SRI, COL9A3, ID4, STMN3, LMO4, TSC22D4, CXXC5, FABP7, KIF21A, TRIM24, BAALC, RGMA, DCX, LSAMP, GPM6B, SYT11, BCAN, KLHDC8A, TOMM7, BEX1, ARL3, KMT2E, SOX11, H3-3B, S100B, DYNLT2B, NES, CKB, PCSK1N, PTPRZ1, ADGRG1, HES6, SOX2, MAGEF1, MAP1A, TUBB2B, CADM4, GDI1, RND2, SEC11C, NGRN, DYNLRB1, TUBA1A, SEPTIN7, CDK6, NOVA1, IGFBP2, TXNIP, ZNF428, SESN3, FAM181B, METRN, STMP1, COXFA4, FXYD6, C18orf32, C1orf122, NCAM1, CIRBP, CCND2, GPM6A, FEZ1, KCNQ2, KIF1A, POU3F2, CXXC4

Column: ADVS-9-2201436-s002.xlsx-Triculture-Unnamed_4
Caption: for astrocytes,[ 53 ] and CDKN2A for GSCs (GB3‐RFP)[ 54 ] (Figure 4b–d; Table **S3**)  Supporting Table 2  Click here for additional data file
Genes (98): NFKBIA, COL1A1, YWHAB, LGALS3BP, C3, TNFRSF11B, P4HA2, TP53RK, RAB5IF, SLC16A3, STK4, ITGA3, PIGT, ERRFI1, EBP, ASPH, CYBA, GFPT2, CSF3, HIF1A, TMEM14C, ERGIC3, TOX2, SLC35H1, PHLDA2, G0S2, CDCP1, BCAR3, APOE, MICA, MT2A, TECR, TPBG, CD40, HTRA1, DPM1, DDX3Y, STAU1, TGFBI, GYPC, ANGPTL4, SFRP1, TNNT1, ICAM1, KCNG1, TPM2, COL6A1, COL7A1, RPS4Y1, PFDN4, COL6A2, DDX27, ALOX5AP, MT1F, MT1X, CEBPB, PDXK, SLCO4A1, RPL8, CD44, TBX3, SAA1, DNER, TIMP1, MLPH, CTSA, IL1B, LY6E, MRPS24, IER3, UBE2V1, ITM2C, AKR1B1, FBXO2, LDHA, RNF114, ATP2B1, IL11, WNT5A, GABRA2, FADS1, ACAT2, LMAN1, SDC4, SERPINE2, RAB34, CDKN2A, SERINC3, NCOA3, FBLN1, SYNGR1, MRPS6, TOP1, ADAMTS12, FDPS, NAMPT, CXCL1, STARD10

Column: ADVS-9-2201436-s002.xlsx-Triculture-Unnamed_8
Caption: for astrocytes,[ 53 ] and CDKN2A for GSCs (GB3‐RFP)[ 54 ] (Figure 4b–d; Table **S3**)  Supporting Table 2  Click here for additional data file
Genes (96): FABP5, ICAM2, BMP6, RASIP1, SEMA6B, MMRN1, MYCT1, TMSB4X, ROBO4, SPOCK1, DIPK1B, ESAM, PECAM1, GASK1B, RNASE1, MYH9, EHD4, PALMD, TGM2, PHACTR2, RGS5, HYAL2, PARVB, ARHGDIB, ABL2, NR2F2, ADGRL4, BACE2, STAB1, MTUS1, HSPG2, HLA-E, CAV1, HHIP, PRXL2A, EFEMP1, CDC42, MMP2, CLEC14A, BCAT1, MMRN2, PLS3, PRSS23, FBLIM1, THBS1, ENG, ARHGAP29, FZD4, MFNG, PROCR, QSOX1, ECSCR, CDH5, PTPRB, ACVRL1, HSPB1, FLNB, CD93, ECE1, CAVIN2, TXNDC5, SRPX2, EGFL7, ERG, MYOF, NRP1, TM4SF1, FAM43A, GIMAP4, LAMA4, MFAP2, ANPEP, CTSC, CRIM1, MMP1, CD109, RPL13A, JAK1, CAVIN1, ADAM15, TIE1, TINAGL1, LYL1, CD55, TGFBR2, DAB2, RAI14, EDN1, BMX, F2R, GALNT1, SNCA, GNG11, EPAS1, ITGA5, MCAM

Column: ADVS-9-2201436-s002.xlsx-Triculture-Unnamed_12
Caption: for astrocytes,[ 53 ] and CDKN2A for GSCs (GB3‐RFP)[ 54 ] (Figure 4b–d; Table **S3**)  Supporting Table 2  Click here for additional data file
Genes (100): RHOA, RPL36, RPL36A, ATP5MG, SNRPD2, ATP5MC3, AP2S1, SF3B6, TPI1, NDUFB2, RPL7A, HSPE1, RWDD1, PFN1, RPL15, PTMA, JPT1, YBX1, RPS23, UBE2D2, H2AZ1, SEC61B, PARK7, COX7A2, CALM2, EIF5A, RPL26, SRP9, FAU, RPS13, LSM5, RPL22L1, RPS24, ROMO1, PSMD14, ERH, PSMA7, LSM7, PGAM1, RPL12, RPL31, COX8A, MYL12A, RPS7, RPL32, TUBA1B, LDHA, TXN, RAN, RPS16, HMGN1, DUT, GAPDH, ATP5MJ, ACTB, NME2, ELOC, RPL8, RPS2, RPL21, RPLP0, RPS26, NUDC, HMGN2, YWHAQ, DYNLL1, PA2G4, DSTN, RPL24, PRELID1, DCUN1D5, NPM1, RPS15, IMPDH2, RPS3A, RPL35, PSMB6, LDHB, NACA, BTF3, VDAC1, RPL6, ATP5MC2, RPL30, PPIA, SUMO2, MT2A, CYCS, SKP1, NDUFA6, HINT1, ATP5PF, PPA1, SNRPG, SNU13, RPL14, RPL17, RPL35A, CHCHD2, RPL23A

Column: ADVS-9-2201436-s004.xlsx-GSCs-Supplementary_Table_4_Genes_up-regulated_in_GSCs_under_tri-culture_conditions_relative_to_mono-culture; ADVS-9-2201436-s004.xlsx-GSCs-Unnamed_1
Caption: under triculture conditions relative to monoculture (annotated by red box in Figure 5c, Table **S4**)  Supporting Table 3  Click here for additional data file
Genes (459): IL1R1, GSN, CTSW, LDLR, SLCO4C1, CPNE7, CYP1B1, CMKLR1, ACAT2, DPP4, SDHAF4, B3GNT5, IRX3, PCYOX1L, LAMB2, MYC, MTLN, FBLN7, SLC25A43, KIFC2, TPCN1, FGFR4, BCL6, SNED1, EBI3, PPP1R3F, PIDD1, ALDOC, C3, CTSO, SHROOM2, PLSCR4, COL6A2, SLC19A2, ERGIC1, CD46, SLC25A18, DPEP1, SREBF2, ALDH3B1, MAML2, PDE4A, DUSP23, LRP8, TIMP4, SNCA, SNAI2, GTF2H2, APOC1, GAA, HMGCS1, FBXO4, CHGB, TMEM168, BST2, PLXNA2, ST3GAL6, DPYD, CELSR1, MMAB, MT1A, IL6R, EBP, KLF9, ARL4A, FNDC11, VIPR1, FBLN2, STEAP1, MMP28, CLYBL, APCDD1L, WNT6, ANKRD36C, PUM3, CCDC78, FDPS, HPCAL4, LGALS3, IGSF8, LAMC1, PCOLCE2, KCNIP3, GAREM1, DPT, SLC67A1, GGT5, EPHX1, RCN3, ENPP2, IRAK3, KYAT1, TMEM97, DCN, LYNX1, MPZL2, HSPG2, JPH2, ANKRD13B, SERPINA1, FABP3, C1QTNF1, BNC1, PIR, KNTC1, NADK2, ADAMTS7, RARRES2, POMGNT1, ACSL1, TRPV2, TBXAS1, SERPINA5, SLC29A2, PDGFRA, HTRA1, DRC12, DNER, IL18R1, SLC33A2, LRFN4, COL5A1, IDI1, CDCA7, FN1, CA12, REEP6, CCDC80, PKDCC, FIBCD1, SLC20A1, MFAP4, SERPINE1, SLAMF8, PCSK9, SLC35H1, KRT34, PI3, THEM6, MTUS2, PCNX1, MVD, MAL, GAS6, ITGA3, SLC1A3, PDE6A, NLN, HSD11B1, FXYD2, CPD, HSF2BP, OPHN1, TGFBR3L, FPR1, EVA1C, MSMP, ZFP36, RETREG1, MRGPRF, SRGN, HRCT1, TXNIP, S1PR3, HS3ST3B1, COL22A1, C1QL1, TMTC1, DGCR6, NNMT, STK17B, MRC2, DHCR7, FASN, ADGRG3, PGGHG, IGFBP2, TIPE3, GDF5, KDELR3, ARHGEF28, ADAT2, IGFBP7, RAMP1, NPW, MSMO1, CCN1, DAW1, CHSY3, GALNT6, SLPI, TIPARP, TRIM13, SCFD2, OLFML2A, TXNDC16, CST1, COL4A6, NOTUM, THSD4, TTC39C, GALK1, PACS2, DRAXIN, CIAO1, RORA, BMP8A, NUDT8, NOTCH3, TPD52L1, SLC13A3, PTPRO, C10orf90, FKBP5, ASS1, FXYD6, FRY, TBC1D2, TMIGD3, CUL4B, IGFBP4, SEPTIN4, NUCB1, SRPX2, TSC22D3, GRAMD2B, LCP1, KLF11, OLAH, KCNMB4, COL8A1, SCD, SLC38A10, B4GALNT1, TM7SF2, CYYR1, TNNT1, HIF3A, DHRS12, LGR6, AKR1B1, RNF175, SARDH, DLC1, ANKRD1, EXD3, GALNT15, GLUL, MMP19, CFAP95, TM2D1, ERMP1, MAP3K6, F3, CRYAB, NAV2, SQLE, CPXM1, NID2, RAP1GAP2, S100A9, ITGB3BP, AKR1C1, NFKBIA, MT1E, P3H4, ACP7, EFNA5, DHRSX, FADS2, S100A8, GPR143, GCNT1, DCHS1, TRIM56, APOE, MLPH, DHCR24, COL8A2, FOXQ1, INAFM1, MACIR, RANBP3L, CACNA1G, TRPC1, ADGRE2, ADAMTS9, INSIG1, STEAP2, TRAPPC6A, ABLIM3, CYB5A, COLGALT1, WDR13, CDH13, FBLN1, ALOXE3, AREG, IL27RA, PCED1A, SLC44A1, PER1, STXBP2, SAA2, MT1X, CEBPD, ACTA2, ADPRHL1, LSP1, TMEM60, SLC27A5, MGST1, CPE, UROS, CCN2, HCN2, ERG28, SAMD11, NAGLU, SAA1, HLA-DMA, FBXO2, GPR137C, BMP1, OGFRL1, ST8SIA6, ANGPTL4, HSD17B12, SAMSN1, SC5D, NABP1, CDA, ACADVL, SPIDR, ITGA10, PDIA5, APP, HMGCR, ANO7, KDR, CCBE1, NCOA3, COL6A3, COL9A3, SCARB1, GPC1, MT2A, ADSS1, GLP2R, NSDHL, ACSS2, SLC26A2, L3HYPDH, RNF213, ARSA, PCYT2, HAGHL, NANOS1, HMGA2, STEAP1B, IMPA2, TRIM47, ANPEP, TNFRSF10D, PTPRM, NTN4, MVK, HPDL, PRSS35, HSPA2, EREG, TUBA4A, TUBA1A, JADE2, MTARC1, MT1F, PNPLA3, SLC7A8, IDUA, SLC45A1, ELOVL5, RASGRP2, SAA4, H6PD, TANC2, COL14A1, NT5M, FDFT1, PDCD1LG2, LTBP2, ABCA2, ME1, DUSP1, SLC66A3, SLITRK5, PLA2R1, PDLIM3, ABCC3, MEIS3, B3GAT3, NRK, RAET1G, FCGRT, GATA3, MFGE8, AP1M2, CD1D, EMID1, LY6E, FRMD3, MCAM, SECTM1, LDB2, LY6K, SYT17, THBS2, ERRFI1, MGLL, BGN, CA9, CLMP, GNA14, COL6A1, EHD2, SPINT1, SQOR, CST3, NAAA, IL20RA, PLXNC1, CYTH3, PRXL2A, CD7, MAOA, JAM2, MUC1, HSD17B7, STEAP3, ST6GAL1, FAM43B, AK7, ELOVL6, CAD, TMEM54, AOX1, LGALSL, MMP9, CISD3, CYP51A1, SHANK3, SH3BP5, RERG, MAFB, FBXO17, CLDN5, MICA, NIPAL2, FSTL3, RAPH1

Column: ADVS-9-2201436-s004.xlsx-Astrocytes-Supplementary_Table_4_Genes_up-regulated_in_astrocytes_under_tri-culture_conditions_relative_to_mono-culture
Caption: under triculture conditions relative to monoculture (annotated by red box in Figure 5c, Table **S4**)  Supporting Table 3  Click here for additional data file
Genes (1946): RIN2, SLC25A20, GSTZ1, RASA3, SRF, ADA, PAQR6, FLYWCH2, SPRING1, A4GALT, EVA1A, STOM, VSIG10, MICAL1, PRICKLE3, KBTBD11, MBNL2, KLHL5, C1RL, TRDMT1, SPIDR, CARD19, UGCG, ETNK2, GALNT1, ARHGEF6, PRR11, SYTL4, KLHL4, STEAP3, PTP4A3, ATF3, SMIM30, THSD4, ECH1, TXNIP, PNPLA4, DMAC1, MCMDC2, IMPDH1, CHST14, DCAKD, LY75, TLR4, MICB, RGL2, TMEM187, SRGN, RGS11, GIMAP6, IFI27, MGARP, TRPV4, ACADVL, WDR70, TMEM256, LPAR6, GNPNAT1, ATOH8, GORASP1, PLBD2, SLC16A3, GPR17, WBP1L, CETP, RNF212, LMAN2L, ST6GALNAC4, MOV10, MLLT10, PUDP, RGS3, APOL1, OGA, COL13A1, BMPR2, TSC22D4, MMP15, MGAT5, RAC2, CMTM7, STIM1, EGFL7, MTLN, PRKAG2, KLF11, TNFRSF25, MT2A, ADD3, PACS2, NINJ1, KCNS3, LTF, GARRE1, PAPSS2, F11R, SMAD6, SOX18, MSH3, ALDH18A1, DNASE1L1, GAS2L1, CRTAC1, ARHGAP27, SLC8B1, RAPGEF3, ADPRH, TSHZ3, CAVIN2, NTN4, IFI44, QDPR, IQSEC2, PIGP, SLC25A43, RGCC, CPT1C, BOLA3, MEDAG, STON1, EFEMP1, MARCHF3, CD109, TNS1, DDHD1, SLIT2, KCTD15, S1PR4, MYEOV, ARHGAP18, SNX5, ITGB3, PCYOX1L, VAMP5, ERMP1, MLKL, DDX60L, HOXA4, HOXB7, SCFD2, GBE1, MTHFD2L, DNAH5, FLRT2, LIMK2, ACKR3, LRP3, MYL12A, MMP17, SMOC1, LOC102724159, ZFAND1, MTX2, PHLDB2, ZFYVE21, ARRDC2, WDFY3, IMMP1L, CST3, PWWP3A, SLC11A1, SLC43A2, P4HA3, RAB11FIP5, NR3C2, TFEC, ZMIZ1, TRIM47, NADSYN1, FRMD4A, DYSF, WBP1, ITGA2, EFNA1, INPP5D, SWI5, ZDHHC21, PLA2R1, JAG2, BCL6, ADGRA2, ABI3BP, SLC25A24, DTX3L, NDN, MATN3, GIMAP2, LXN, IL4R, MAPKAPK3, ST3GAL1, PPP2R1B, COMTD1, QPCT, KIF13A, SERPIND1, RNF144B, TLR6, ERLIN2, RNF103, MICOS13, MGLL, EPHB6, RCCD1, LDAF1, MYORG, CTSZ, PACS1, TPRG1L, SAP30BP, XRRA1, POLD2, IGSF23, NUMBL, STAT5B, ACER3, IFTAP, COL5A2, CCNE1, STEAP1, TFEB, SACK1G, LAMP3, BZW2, EFNA5, OAS2, PECAM1, RASSF3, LRRC8B, ZNF544, KLF6, LAMB1, ITPRIPL2, MYCT1, TMLHE, SCARA3, DHFR, GLMP, MAGEH1, SLC16A5, PPP1R13L, PYURF, GPRC5A, KRABD1, COL4A5, HYI, MRPS21, PIPOX, STK25, MECR, MYPN, SAMD9L, RAB43, SPRYD3, CNTNAP3B, CROCC, FAM234A, FAM114A2, RIOX2, SIAE, TIPE3, TMBIM1, CRLS1, SGIP1, TNFRSF6B, HSPG2, ICAM2, PLXND1, MICAL2, GNGT2, ZEB1, ITGA10, PLGRKT, SLC39A4, GID4, RIPOR1, ABHD15, BGN, FCSK, PRKAR1B, KLHL36, ARID5A, NBEAL2, INO80C, ACTR1B, HOXD1, SETD7, SYCE1L, ANXA3, CABIN1, FRMD3, STK26, PET100, GIMAP4, RFT1, TCIM, AEBP1, ITGA6, VPS33B, CD2AP, CMTM8, PTGS1, UBE2D4, EFEMP2, TCEA3, SYNE3, MYRIP, SIGIRR, HDIP1, HTATIP2, IFI27L2, RASGRP3, KDELR3, BCL6B, TMEM171, PSPC1, ANTXR2, SCX, ASB9, DPM3, RRBP1, ROBO4, CAV2, GMDS, MCTP1, PLP2, TM6SF1, MAPK3, CEP15, POLR3G, FGD4, TSTD1, LRRC20, TIPE1, SERTAD4, CAVIN3, ARB2A, NLRP2, MPP1, LIMD1, NRSN2, SH2D3C, ZFPM2, MCC, ALDH1B1, MAFF, TRMT13, SLC47A1, ID1, YDJC, TMEM150A, TSPAN15, LDHC, AMOTL2, SEMA4B, LRP8, NBDY, RPS6KA3, DHRS7, NAGS, SRPX2, PRR5L, MTMR11, CZIB, ANXA7, IMPACT, IFITM2, TBX1, NHSL2, C11orf91, IGFBP6, ECSCR, PHETA2, CFD, PRSS3, HSD17B12, MED30, TMSB15C, NT5E, ZXDB, TAL1, AGPAT2, UBE2G2, CNTNAP3, S100A16, FSTL3, PML, ADK, CTDSPL, SLC20A2, ELL2, IL17RA, TTC7A, ZC3H4, L3MBTL3, ECHDC2, CTBS, NAV2, HES1, RASGRP1, ATF7IP2, ABI1, SEL1L3, VRK2, ECHDC3, ULK2, FLNC, PIEZO1, ZNF609, ADAT2, NOL6, PPP1R16B, SLC44A1, C11orf71, ERG28, EXT2, RNF213, COX7A1, AGPS, NR4A1, TTLL3, PWWP2B, DEPP1, METTL5, CDH1, CXorf38, NIPAL1, PARVB, KRT15, SLC38A3, PRXL2B, NRCAM, LDLR, PRKCH, ECM1, RABGGTA, ADCY4, MARVELD1, ANK3, NRXN3, AKR1C3, KLF2, BAG3, EPS15, CARD10, SERPINE1, SLC4A11, PTPRB, UBAP2, GALK1, PARD3B, TNFRSF14, RBMS2, ALPK3, CCIN, LZTR1, LTBP3, ZDHHC24, CEMIP2, MYOF, PEAR1, LETMD1, CXCL1, XTBD1, USP18, TCAF2, VWA5A, NNMT, CCDC188, GCN1, MDFIC, TMA16, DAW1, L3HYPDH, SELENOM, AAMDC, GM2A, SYNJ2BP, CCL14, SREK1IP1, TARS2, CCDC9B, SAMD5, LRRC3, PICK1, VMP1, RUNDC3B, SUMF1, ZFP36L2, GMIP, RNASE1, ATOSB, STAT5A, HOXB8, NFKBIZ, NOS3, ANAPC2, SELENOP, STBD1, PLAAT4, EPB41L3, KLHDC1, CRYL1, COL4A6, EPHX4, TRAPPC6A, NMRAL1, TSKU, GNPTG, SMCO4, DHRS9, VPS52, GXYLT1, KLHDC9, CD151, EXOC6B, MYBBP1A, ZBTB38, ARFGEF3, PLOD3, SLC35F2, RELL1, SLC35E4, C1GALT1, ST8SIA4, PDE4B, NAPRT, ROM1, SFXN3, FOXP1, NUP93, GCNT1, TANGO6, ACADS, TNS2, SP100, ARHGAP23, KLF9, YBX3, TBC1D30, CCBE1, DOCK6, TRIM34, SNCG, GASK1B, STYX, STAT3, CEP126, TARDBP, ARRDC4, SLITRK4, PLXNA2, COL8A1, ARHGDIB, RHOD, KLHDC4, FCGRT, SKAP2, KRT8, ITGBL1, APOBEC3C, FHOD1, LRIG1, JUNB, DKK1, RRAGA, MALL, HS6ST3, MRPS14, ANKRD6, PCF11, ZNRD2, PTRH1, SCN1B, FHIP2B, INHBA, NOX4, NRG1, HDAC5, POMT1, LRFN4, DDX60, PDE8A, OPN3, AADAC, MIGA1, MMP10, IFNGR2, HOXD9, POFUT1, NEDD9, FNBP4, ANO10, LIMS2, PLAGL1, HOXA10, HES4, GRK4, CNOT6L, CSF1, RGS10, IL13RA1, TUSC3, PEX6, FAAP100, GSTA4, DNAJC1, HAPLN3, CLEC14A, ZSCAN31, GEMIN8, KIF27, PDCD1LG2, NUDT18, CADPS2, MT1A, FYCO1, CLU, ENO3, DESI1, FBLN5, ARSL, CTSF, PROSER2, POLRMT, CCR10, ACAD9, CD274, KLF13, TUBA1C, NNAT, FKBP10, BHLHE40, SLC29A4, CAD, FAM43A, CLCN4, EFTUD2, SERPINB9, TMEM91, MPP3, ANXA11, TMEM233, COMMD7, ADAMTS7, MEGF6, ESM1, ITPR1, DHRS11, MT1F, BKGD, KPTN, FOSL2, PPM1F, LOXL4, ADAMTS6, ATG4A, ZNG1A, CLDN5, SSBP4, FKBP11, FABP4, RAI1, UACA, HAGHL, RASGEF1A, GBP1, CPPED1, DIS3L, RSPO3, ZNF83, IER5L, MGP, LOX, CISD3, CMTM3, B4GALNT3, MAN2A1, SIPA1L3, GDF6, DHRS12, CD68, FOXO1, TRIM25, MMP11, CD93, RNF135, ANPEP, PLCD3, GPX7, ACSL4, TACSTD2, PPP1R42, STAB1, PTPN22, RBMS3, NREP, ANGPTL2, CEP41, MROH1, ATPAF1, HIKESHI, BABAM2, SLC12A7, PFAS, IFI16, GSN, LEFTY2, KSR2, PHLDB1, NID1, GPR4, UQCC5, ANKRD29, TSPAN6, UBALD2, ARHGAP21, SAMSN1, NMRK1, DDHD2, ZDHHC12, PIK3CG, COX7A2L, DRAM2, KCNMA1, ARHGAP22, HEMK1, C1QL1, HADH, DUS1L, DUSP22, MEI1, ZSWIM6, GGT5, CEP85, HOXD8, CAT, STPG1, AGTRAP, EPAS1, MPI, TMEM35B, PTPRM, MET, KDR, MYL5, TPRG1, ARPIN, TBKBP1, NDUFAF3, ARAP1, ABL2, EMC2, ERLIN1, FIG4, PCBD2, ZC3H7B, MAP3K7CL, POLR1E, CDH5, NLRC5, PLEKHG4, OSTF1, FBXL5, TGM2, PHEX, ASAP2, CAMKK2, CARD6, PIGT, PCBD1, SHE, SEMA3F, CEP290, FAT4, B4GALT7, RFTN1, RCN3, ADAMTSL1, PCDHB12, LDLRAP1, APBB1, SOX7, PPA2, HOPX, YBEY, VAMP3, TRIM38, GALNT6, DUSP23, SPAAR, RTCA, DGLUCY, SMARCA2, HAUS7, PIP4K2A, MEF2C, TES, GLO1, LAPTM5, ABRAXAS1, PAAF1, NFKBIA, CD99, CPNE8, MEF2D, CD55, IQSEC1, DPYSL3, ATXN1, UBTF, LRRK1, NQO2, SPHK1, IRF1, INSYN2B, PUS1, LYL1, ESAM, ZNF783, MAST4, ARHGEF10, ADRB2, FCHSD2, REC8, GYG1, SNX9, NOTCH4, BLMH, RASD1, CCS, PKP2, DUT, SIGMAR1, APOC1, CEP170B, GATM, HOXA3, NSMCE4A, TMEM156, PCGF5, ULK3, SFR1, ITGAV, CCDC68, FBN1, F3, SAA1, GAL, DBNDD1, DGKH, ABCC1, DCLK1, PLCB3, GFOD1, RHBDF2, NEGR1, EPHB2, MYO10, PLEKHG5, EHD2, QTGAL, PTBP3, FUOM, HMGCL, TGFBR2, NPB, INTS11, LTBR, ZBTB20, CHTF8, SCRIB, PDIA5, CENPB, TMEM164, SPESP1, ADGRG1, IFFO2, SNX33, MID2, SULT1B1, SPA17, TBCE, MYO1E, NMT2, EIF2D, TPPP3, PPM1M, PTGS2, PALMD, TNFRSF1A, MPZL2, RAB3B, MFSD2A, SIPA1, GBP2, PRXL2A, EEF2K, TRIM69, SLC66A3, TZMP1, NPTXR, NEK6, MT1X, USHBP1, SLC10A3, PHF11, HLX, HSPA12B, C2orf76, BBOX1, TEAD2, PDE3A, RUSC2, NECAB2, ANAPC5, MSRB3, OTOGL, GLB1L, FADS3, MAP3K20, CHRNE, HDAC7, SLC10A7, GDPD5, LAMC2, PIR, ERG, SLC20A1, ENG, WDFY4, C6orf62, CABCOCO1, SCARF1, TRIM22, TNFSF4, HMGN4, IFT57, TMEM255B, ERF, BTG2, VARS2, MRPL33, GBGT1, SNCA, STN1, PMEPA1, FAM50B, TMCC3, FGF16, DENND5A, PKN3, COQ8B, SLC25A25, GFAP, PEMT, H2AJ, MAFK, C1orf54, CYYR1, PIGZ, PHTF1, MED16, XKRX, TACC2, NAGA, RBFA, PBX2, PLIN2, CHMP4A, PLSCR1, ANGEL1, PLEKHM1, SMIM19, HCFC1R1, TAGLN, VSIG1, ME1, ENTPD5, TAF10, CSPG5, LY6G5C, ACSS2, ST6GALNAC3, NUDT17, PITPNM2, PSORS1C1, WSCD1, UBA7, SLC75A1, NDRG2, ANGPTL4, KRT19, CTDSP2, CDC42EP5, TNFRSF10D, CTHRC1, COPZ2, LDLRAD4, KIAA1549, MANBAL, LGMN, ZBTB47, HES5, CCDC69, INF2, ZNF469, CEP68, NPC2, LST1, TST, GPR143, SLN, TMEM62, SEMA3D, EMCN, MARCHF2, LMBR1L, RNF152, RBIS, HDAC6, CCDC85A, IGFBP7, CDYL2, SHISA3, OCIAD2, MMRN1, C11orf52, BAK1, COL4A1, IL32, CDH10, SKIL, KDSR, LEPROT, BBS2, DNAJC4, NRIP3, DHRS1, MECOM, HHIP, IPO11, MAT2B, HEXD, CD9, LHFPL4, CTSO, PBLD, TPRA1, MICALL2, IGFBP4, TRAF6, GNPTAB, RAB34, ECI2, DGCR6L, MTCL1, FAM124A, SGMS2, ANKRD34B, MIDN, PDLIM2, SYNM, ACAA2, TNFAIP3, CSF2RB, PSME1, NEU4, THBS1, ATP9A, CAPG, PLSCR3, SH3PXD2A, TMEM217, MTCH1, HS3ST1, NUDT2, CNRIP1, SLC17A9, PARP9, ANKEF1, CMSS1, PALM2AKAP2, CLMB, SCRN2, TEAD4, DLG5, ERC2, NOTCH2, BCL3, PLEKHF2, HGSNAT, GBX2, MEF2A, MANSC1, TIMM17B, TNS3, DENND3, CD74, ROBO3, FURIN, FAHD2B, RAB1B, RP2, RPL39L, RABGAP1L, BMP4, NIT2, COL27A1, IL18BP, PLEKHF1, TMEM14B, PDE7B, HSPB8, XPNPEP3, NET1, KIF9, OGFR, LRRC8C, VWCE, SLFN11, LIMD2, PDCD11, MIMS2, CDKN2A, MPP4, TNIK, SNRPA, NFATC4, EXOSC1, LYRM7, GATA2, PRSS23, RECK, HMOX1, HRCT1, PTGR1, FAM110D, ALDH1A2, HOXA7, COPS4, PLXNB1, THBD, MARCHF4, TNFSF12, UBE2E2, GIMAP1, TMEM204, RAB11A, RTN4R, NR4A2, SMARCAL1, PERP, ZBED11, DDOST, ARHGEF17, SHC1, TNFRSF21, BFSP1, GGACT, SCOC, THEM4, ATL3, HRH1, PSRC1, TRAM2, VPS35L, KLF7, LRMDA, PHLDA2, MFAP2, PLCB1, LRRC32, TCN2, ZC3HAV1, TTC4, VANGL1, SELENBP1, MVP, SMIM29, PSMG4, PLAUR, SLC1A1, VILL, FBXL2, ZNF185, SSC4D, RAPGEF4, MEX3D, ITGB4, IRAK3, CCN2, HIPK3, FOCAD, HHEX, STING1, EVC2, ELK3, CTSA, SERPINB1, PRORP, SPR, DYNLT5, SOCS3, SH3BGRL2, KRT18, VPS13D, ARHGAP24, PLPP4, VAMP8, MYADM, ABLIM1, ITPR3, UHRF2, TOM1, KRT7, PARP12, MSRB2, DNAJA4, DIPK2B, VSIR, PTGIS, NQO1, ETS1, KLHL42, ZFP69, SLC19A1, DGKE, FARS2, XYLT2, HTR2B, NAV3, UBA3, NEK3, EDIL3, FAM114A1, LY6K, SLC43A3, SEMA6C, AHNAK2, LNX1, GSDMC, CEBPZOS, SPOCD1, PPP1R3B, SIRT3, BMX, THAP2, STYXL1, RHPN2, DHTKD1, VPS54, NSMCE1, ABHD14B, C1orf115, CYP27A1, LPXN, DLC1, LOXL2, GLRX, TMCC1, TMEM154, ACBD4, PARP4, DERA, ADCY3, MRPL24, TNFAIP1, MOV10L1, RRAS, CSTF3, TJP2, CALCRL, SH3D19, CLMN, ISOC2, SH3RF3, AKR1E2, CCDC159, SCARB1, MGMT, MKNK1, CARD11, ZNF630, MYO1B, VPS51, SEMA6B, CASTOR1, TPST1, ABCD1, MGST1, LRBA, RASIP1, DNAJB4, THOC7, C20orf204, MS4A6A, HOXA5, DOCK2, CHD3, CASP4, SLC29A3, FXYD5, PLA2G4A, LIME1, TRNP1, CASP10, LGALS1, H6PD, C19orf81, SUSD6, RBM7, SNX10, JUN, ELFN2, HIC1, FLNB, SH3TC1, NABP1, CRYBG1, EDN1, BOK, EYA3, TM4SF18, GBP3, S1PR1, AMBRA1, NYNRIN, SLC25A28, CHST1, APOL2, C19orf33, EEF1AKMT3, ROR1, SMAGP, VAV2, EIF3J, FAM241A, POLB, TP53I11, KLF10, JUP, TBC1D16, CNTNAP1, GADD45B, OSGIN1, TMEM192, TBC1D2, DNAJC11, APOL4, CFLAR, GATA6, TXNDC11, BNC2, NIPAL2, SYNGR2, PLEKHO2, SCN1A, POLD4, GPR155, GMFG, CGNL1, PARVA, THNSL1, AKAP7, CLDN14, SLC25A32, TMEM123, GPAT2, ANO6, ANKRD28, LPCAT4, FGFRL1, ZNF436, MSMP, CERCAM, FKBP5, CBR1, SDSL, IL6, STEAP1B, MOB3C, EFHD2, FARSB, FGD5, ESD, ZNF827, SLC27A5, IGF2BP1, SMPD1, CALHM5, RETSAT, SLC29A1, MLIP, MT1M, NCOR2, ME2, CYB5D2, PRDX6, TECPR1, B3GNT8, DAB2, RANBP17, FAR2, PRRG1, PODXL, HES2, MEAK7, RBM12B, PTPRJ, IKBKE, GPR137B, MMRN2, TMEM98, PLK3, LHX6, FAM107A, PIK3IP1, XKR8, LOC102723553, FLI1, MMP14, CPSF1, SP140L, ZDHHC8, ZC3H3, MDFI, CPT1A, JCAD, SSH3, ARHGAP10, TMEM260, KLHL6, TOX, TTC32, RARB, PGF, WSB1, CDCA7L, MEX3B, TMEM42, SLC45A3, HOXA11, TMEM220, IGDCC3, USP53, SOCS6, IMPA1, TICAM1, FN1, APC2, FBRSL1, SLC9A7, PRKAR2A, COA5, MLLT6, USP12, TUG1, FSTL1, SERPINB6, SP110, NDUFB1, NOTCH1, FLT4, MT1E, ANKRD1, ABI3, EOGT, B4GALT6, BCAT2, NOC3L, SLC38A5, ADSS2, LRRC40, SLC12A4, STYK1, ANXA4, MYO1D, GABBR2, MTARC2, TFCP2, GNAQ, BNC1, TIE1, AACS, DNPEP, HOXA9, DNAAF10, TM7SF3, SLC2A4RG, FBXO17, DRC12, JOSD2, ITSN2, PSMD10, TRAF3IP2, DIPK1C, VEGFC, TNFRSF10C, TMEM132A, PVR, ERP27, SMARCD2, POLR2L, MT3, ATF6, KRCC1, RAB3D, CFAP263, PRKCE, GNB4, FOXC2, SVIL, TSPAN17, IRF9, NIBAN2, MIF4GD, ARSD, FOSL1, FAM124B, DPP7, ARHGDIG, SORBS2, MYLK2, IL33R, OASL, TGFBR3, TCEAL8, PIK3R1, KIFAP3, AHR, MRPL55, SERINC2, CLIC3, LY96, GLYCTK, NOD1, TCTA, NEIL2, DNAJB1, CMTM5, STAT6, SAT1, ART4, ELL, ASAP3, APOL3, PDGFA, PLAU, ARL6IP6, KIAA0930, LTBP1, HPS1, OSBPL5, ADGRL4, UBA1, MCTS1, LIPG, IMMP2L, SLC9B2, FZD4, SH2B3, PRR13, BACH2, METAP1D, TRAPPC1, RNPEPL1, GIMAP7, PIGN, FRMD4B, HECW2, SHANK3, RHOBTB1, DKK3, CGAS, GAB2, RAMP2, RASSF4, ATP6V1E2, CLDN11, COMMD3, FOXO3, MRO, POLR1F, DUSP1, MAOA, STX11, BMP6, WIPF1, NMI, TCTN3, CMIP, ITPKC, SLC25A37, PTPN18, ADAMTS4, SMYD5, ABLIM3, SNAI1, BLVRB, FERMT3, VEPH1, POLR3C, SLC35C1, IFT43, NRP1, TBC1D2B, ITGA3, NCSTN, ZNF552, PLXNA4, ATP8B1, CTXN1, GLTP, CARM1, PDGFB, P3H3, EIF2AK4, GPAT3, TNFRSF1B, GSDMD, ARHGEF15, ICA1, TPM2, CCNA1, HMOX2, PTGFRN, ENPP1, SLC25A22, LYPLAL1, MYL9, N4BP3, FLT3LG, HTR1D, KCNK6, EPB41L4A, ZNF366, CCRL2, BST2, SUPT3H, CCN1, LGALS9, TRIP6, KIAA0040, ZBTB16, P2RY2, DOCK9, SPATA20, COL16A1, ULBP3, EXD2, MRPL16, DNMBP, RBCK1, DNPH1, HPSE, PPIP5K1, MPZL3, SULF1, FZD6, SORBS3, ST6GAL1, HCLS1, SOX17, HELZ2, SEC14L2, SHISA5, EML3, ASMTL, MIPOL1, CEBPD, TMTC4, NRARP, HAUS4, ENGASE, CFAP57, SMIM20, BMAL2, HMGA2, ADNP2, KRT80, HOXD3, JAK1, XXYLT1, ADIRF, OGFRL1, ATP1A2, GRPEL1, CFI, S100A9, STARD8, NAALADL1, DNAJC15, B4GALT1, CLDND2, PLPP2, TRIM59, QSOX1, RELN, COL12A1, BMI1, ABCA3, POLR1H, INKA1, TANC1, ATP2B4, PPP1R10, TBX18, CCDC88B, ZFP36, ID3, SUN2, HEBP1, PTGIR, GRIN3B, GTF2H5, MAP3K6, MAP1LC3A, ODAD2, TMEM44, HACD4, NMD3, CHCHD10, TRIM7, TKFC, PTPRF, SIRPA, MSANTD3, SLC37A1, CFH, SBNO2, ANKRD18B, SUSD5, ARHGAP29, NFE2L3, PAQR3, INAFM1, ADTRP, NMU, HSD3B7, MAML3, SAA2, MZT2A, IFI44L, TRPV2, TOR4A, TFPI, AXL, MCL1, PREX2, ZNF229, RPP25, PLAC9, P3H4, C5orf24, VWF, LOXL1, NHERF2, ZDHHC1, ACO1, BTN3A3, PMP2, GPSM3, TSNARE1, GLB1, FAIM, COQ2, VPS25, TCIRG1, BACE2, FOSB, TIMMDC1, ACVRL1, FLT1, HMCN1, CRACR2A, HNRNPA1L3, DNAL4, SHROOM4, COG7, NDUFAF2, SLC15A4, POLR3GL, PSTPIP2, KCNC4, MRPL41, HS3ST3B1, HEBP2, COL5A1, ACSL6, SMAD3, CTIF, PEX1, SMTN, GIMAP8, COPS8, TM4SF1, RUNX1T1, HPCAL1, DOCK8, TOX2, NDUFA3, MSH5, ELF4, COL18A1, C1QTNF6, ODF2L, CLEC11A, PDE6B, TMEM88, GDPD2, PYCARD, FABP5, KCNAB3, TAMALIN, SPSB1, DHRS4L2, TXK, PROCR, LATS2, PLSCR4, ACOT11, MLXIP, TRIB1, SHTN1, LETM2, CFAP68, APLN, SNAPIN, RGS5, PHACTR1, GRAP, RGS4, MAN2B2, CHSY3, ABCB6, RILP, SGK1, ESYT1, ATRAID, BST1, CLEC1A, PRTFDC1, HEG1, SPATA18, SNED1, PRSS36, PRKX, SH3BP5, HPDL, OAS1, S100A13, COA6, PMAIP1, ATP13A2, LSM6, NELFE, SYNPO, FAM3A, CCDC190, EVA1C, CTSL, TMEM134, ANXA6, UBQLN1, SCN3A, LTBP2, NPTX2, DOCK7, MRPL40, MMP28, CA11, MTSS1, PDGFD, TINAGL1, TEK, BCAR3, IL15RA, NUDT8, RPS6KA4, PDLIM4, SLC44A2, TRIM3, TRPM4, B4GALT2, TBC1D9, SHB, PCDHGA8, ADGRG6, ARSA, FAM174B, TLL1, PLAT, PCDH8, DNAAF9, GTF2E1, MFNG, PDLIM5, GATA3, MKS1, SH3BP2, FES, MGST2, FAM20C, MMP7, PTGER4, CDH13, GBA1, GMPR, NIPSNAP3A, CDC42EP1, BET1L, BLOC1S1, ALX1, TESMIN, RHOB, SLC41A3, PIGS, TMEM54, RTL8B, POMT2, NFKB1, LTBP4, ARHGEF28, ZCCHC10, MGAT4A, TAX1BP3, SLC48A1, SESTD1, IER3, KANK3, RIN3, PGGHG, THBS4, MLLT11, NTSR1, NFIX, VCAM1, CAPN1, PRUNE2, STXBP2, STC2, SRPX, GAS6, MRPS33, P2RX4
